Paper: PMC9675222
Source: Rummagene, which extracts columns of genes from supplementary tables. Genes are given as human symbols even where the study used another organism, and not in the table's order.

Column: 12014_2022_9376_MOESM1_ESM.xlsx-Exp_all-Gene_name
Caption: In comparison to NL samples, we obtained total 383,675 spectrums in LUAD patients and **1**  Additional file 1: Table S1. MS identified information in this study
Genes (242): A2M ABI3BP ACE ADA2 ADAM10 ADAMTS13 ADAMTSL4 ADGRF5 ADGRG6 AFM AGT AHSG ALB ALCAM AMBP ANGPTL3 ANGPTL6 ANPEP AOC3 APMAP APOB APOC4 APOD APOF APOH APOM ATRN AZGP1 B3GNT2 BCHE BST1 BTD C1QA C1R C1RL C1S C2 C3 C4A C4B C4BPB C5 C6 C7 C8A C9 CACNA2D1 CD109 CD14 CD163 CD200R1 CD34 CDH13 CDH5 CDHR5 CEACAM1 CEMIP CETP CFH CFHR1 CFHR3 CFI CHL1 CLU CNDP1 CNTN1 CNTN4 COL3A1 COMP CP CPB2 CPN2 CRHBP CRISP3 CSF1 CSF1R CSF2RA CTSF DBH DPP4 DSC2 DSC3 DSG1 DSG2 ECM1 EFNA5 EGFR ENPP2 ERAP2 F11 F12 F13B F2 F5 F8 FAP FBLN1 FCGBP FCN2 FCN3 FETUB FGA FGB FGG FGL2 FN1 FXR2 GAA GC GGH GNPTG GP1BA GPLD1 GRN HEG1 HEXA HGFAC HLA-B HP HPR HPX HRG HSPG2 HYOU1 ICAM1 IGF2R IGFALS IGFBP3 IL1RAP IL6R IL6ST INHBC ITGA1 ITGA2 ITGA6 ITGAM ITGB1 ITGB2 ITGB3 ITIH1 ITIH2 ITIH3 ITIH4 ITM2B JCHAIN KLKB1 KNG1 L1CAM LAMA2 LAMC1 LAMP1 LAMP2 LCAT LCN2 LEPR LGALS3BP LILRB2 LIPA LRG1 LRP1 LUM LY6G6C LYVE1 MAN1A1 MASP1 MCAM MEGF8 MERTK MFAP4 MMRN1 MMRN2 MPO MRC1 MRC2 MST1 NAGLU NBL1 NCAM2 NOTCH1 NOTCH3 NRCAM NRP1 NTRK2 OLFM1 ORM1 ORM2 PARM1 PCYOX1 PGLYRP2 PIGR PKHD1L1 PLD4 PLOD1 PLTP PLXDC2 PLXNB1 PLXND1 PM20D1 PON1 POSTN PRG4 PROC PSAP PTGDS PTPRS PTPRZ1 PVR QPCT QSOX1 SELENOP SELL SELP SEMA4B SEMA4D SEMA7A SERPINA1 SERPINA10 SERPINA3 SERPINA4 SERPINA5 SERPINA6 SERPINA7 SERPINC1 SERPIND1 SERPINF1 SERPING1 SHBG SPARCL1 SPINK5 SPON1 TF TFPI TFRC THBS1 TIMP1 TNC TNN TRHDE VASN VNN1 VTN VWF

Column: 12014_2022_9376_MOESM1_ESM.xlsx-Exp_1-Gene_name
Caption: In comparison to NL samples, we obtained total 383,675 spectrums in LUAD patients and **1**  Additional file 1: Table S1. MS identified information in this study
Genes (195): A2M ABI3BP ACE ADA2 ADAM10 ADAMTS13 ADAMTSL4 ADGRG6 AFM AGT AHSG ALB ALCAM AMBP ANGPTL3 ANGPTL6 ANPEP AOC3 APMAP APOB APOD APOF APOH APOM ATRN AZGP1 B3GNT2 BCHE BST1 BTD C1QA C1R C1S C2 C3 C4A C4BPB C5 C6 C7 C8A C9 CACNA2D1 CD109 CD14 CD163 CD34 CDH13 CDH5 CDHR5 CEACAM1 CEMIP CETP CFH CFHR3 CFI CHL1 CLU CNDP1 CNTN1 COL3A1 CP CPN2 CRHBP CRISP3 CSF2RA CTSF DBH DPP4 DSC2 DSC3 DSG2 ECM1 EGFR ENPP2 F11 F12 F13B F2 F5 FAP FBLN1 FCGBP FCN2 FCN3 FETUB FGA FGB FGG FN1 GGH GNPTG GPLD1 HEG1 HGFAC HLA-B HP HPR HPX HRG HSPG2 HYOU1 IGF2R IGFALS IGFBP3 IL1RAP IL6R IL6ST ITGA1 ITGA2 ITGA6 ITGAM ITGB2 ITGB3 ITIH1 ITIH2 ITIH3 ITIH4 JCHAIN KLKB1 KNG1 LAMA2 LAMC1 LAMP1 LAMP2 LCAT LCN2 LGALS3BP LRG1 LRP1 LUM LYVE1 MASP1 MCAM MEGF8 MERTK MFAP4 MMRN1 MMRN2 MPO MRC2 MST1 NAGLU NBL1 NCAM2 NOTCH1 NOTCH3 NRCAM NRP1 NTRK2 OLFM1 ORM1 ORM2 PCYOX1 PGLYRP2 PIGR PLTP PLXDC2 PLXNB1 PLXND1 PM20D1 PON1 POSTN PRG4 PROC PSAP PTGDS PVR QSOX1 SELENOP SELL SELP SEMA4B SEMA4D SERPINA1 SERPINA10 SERPINA3 SERPINA4 SERPINA5 SERPINA6 SERPINA7 SERPINC1 SERPIND1 SERPING1 SHBG SPARCL1 TF TFPI TFRC THBS1 TIMP1 VASN VNN1 VTN VWF

Column: 12014_2022_9376_MOESM1_ESM.xlsx-Exp_2-Gene_name
Caption: In comparison to NL samples, we obtained total 383,675 spectrums in LUAD patients and **1**  Additional file 1: Table S1. MS identified information in this study
Genes (194): A2M ABI3BP ACE ADA2 ADAMTS13 ADAMTSL4 ADGRF5 ADGRG6 AFM AGT AHSG ALCAM ANGPTL6 ANPEP AOC3 APMAP APOB APOD APOF APOH APOM ATRN AZGP1 B3GNT2 BCHE BST1 BTD C1QA C1R C1RL C1S C3 C4B C4BPB C5 C6 C7 C8A C9 CACNA2D1 CD109 CD14 CD163 CD34 CDH13 CDH5 CEACAM1 CETP CFH CFHR3 CFI CLU CNDP1 CNTN1 CNTN4 COL3A1 COMP CP CPN2 CRISP3 DBH DPP4 DSC2 DSC3 DSG2 ECM1 EGFR ENPP2 F11 F12 F13B F2 F5 FAP FBLN1 FCGBP FCN3 FETUB FGA FGB FGG FGL2 FN1 FXR2 GC GGH GNPTG GP1BA GPLD1 GRN HEG1 HGFAC HLA-B HP HPX HRG HYOU1 IGF2R IGFALS IGFBP3 IL1RAP IL6R IL6ST INHBC ITGA1 ITGA2 ITGA6 ITGAM ITGB1 ITGB2 ITGB3 ITIH1 ITIH2 ITIH3 ITIH4 ITM2B JCHAIN KLKB1 KNG1 L1CAM LAMA2 LAMP1 LAMP2 LCAT LCN2 LGALS3BP LILRB2 LRG1 LRP1 LYVE1 MAN1A1 MASP1 MCAM MEGF8 MERTK MFAP4 MMRN1 MPO MRC1 MST1 NBL1 NCAM2 NOTCH1 NOTCH3 NRCAM NRP1 NTRK2 OLFM1 ORM1 ORM2 PCYOX1 PGLYRP2 PIGR PKHD1L1 PLD4 PLTP PM20D1 PON1 POSTN PRG4 PROC PSAP PTGDS PVR QSOX1 SELENOP SELL SELP SEMA4B SEMA4D SEMA7A SERPINA1 SERPINA10 SERPINA3 SERPINA4 SERPINA5 SERPINA6 SERPINA7 SERPINC1 SERPIND1 SERPING1 SHBG SPARCL1 TF TFPI TFRC THBS1 TIMP1 TNC TNN VASN VNN1 VTN VWF

Column: 12014_2022_9376_MOESM1_ESM.xlsx-Exp_3-Gene_name
Caption: In comparison to NL samples, we obtained total 383,675 spectrums in LUAD patients and **1**  Additional file 1: Table S1. MS identified information in this study
Genes (197): A2M ACE ADAM10 ADAMTS13 ADAMTSL4 ADGRF5 ADGRG6 AFM AGT AHSG ALCAM ANGPTL6 ANPEP AOC3 APMAP APOB APOD APOF APOH APOM ATRN AZGP1 B3GNT2 BCHE BST1 BTD C1QA C1R C1RL C1S C3 C4B C4BPB C5 C6 C7 C8A C9 CACNA2D1 CD109 CD14 CD163 CD200R1 CD34 CDH13 CDH5 CEACAM1 CETP CFH CFHR1 CFHR3 CFI CHL1 CLU CNDP1 CNTN1 COL3A1 CP CPB2 CPN2 CRISP3 CSF1R CSF2RA CTSF DBH DPP4 DSC2 DSC3 DSG1 DSG2 ECM1 EFNA5 EGFR ERAP2 F11 F12 F13B F2 F5 F8 FAP FBLN1 FCGBP FCN2 FCN3 FETUB FGA FGB FGG FN1 GAA GC GGH GNPTG GPLD1 HEG1 HEXA HGFAC HP HPX HRG HYOU1 ICAM1 IGF2R IGFALS IGFBP3 IL6R IL6ST ITGA1 ITGA2 ITGAM ITGB2 ITGB3 ITIH1 ITIH2 ITIH3 ITIH4 JCHAIN KLKB1 KNG1 L1CAM LAMA2 LAMC1 LAMP1 LAMP2 LCAT LCN2 LEPR LGALS3BP LIPA LRG1 LRP1 LUM LY6G6C LYVE1 MAN1A1 MASP1 MCAM MEGF8 MERTK MFAP4 MMRN2 MPO MRC2 NBL1 NCAM2 NOTCH3 NRCAM NRP1 NTRK2 ORM1 ORM2 PARM1 PCYOX1 PGLYRP2 PIGR PLD4 PLTP PLXND1 PM20D1 PON1 POSTN PRG4 PROC PSAP PTGDS PTPRS PTPRZ1 PVR QPCT QSOX1 SELENOP SELL SELP SEMA4B SEMA4D SERPINA1 SERPINA10 SERPINA3 SERPINA4 SERPINA5 SERPINA6 SERPINA7 SERPINC1 SERPIND1 SERPING1 SHBG SPARCL1 SPON1 TF TFRC THBS1 TIMP1 VASN VNN1 VTN VWF

Column: 12014_2022_9376_MOESM1_ESM.xlsx-Exp_4-Gene_name
Caption: In comparison to NL samples, we obtained total 383,675 spectrums in LUAD patients and **1**  Additional file 1: Table S1. MS identified information in this study
Genes (183): A2M ACE ADAM10 ADAMTS13 ADAMTSL4 ADGRG6 AFM AGT AHSG ALB ALCAM ANGPTL6 ANPEP AOC3 APMAP APOB APOC4 APOD APOF APOH APOM ATRN AZGP1 B3GNT2 BCHE BST1 BTD C1QA C1R C3 C4B C4BPB C5 C6 C7 C8A C9 CACNA2D1 CD109 CD14 CD163 CD34 CDH13 CDH5 CEACAM1 CEMIP CETP CFH CFHR3 CFI CLU CNDP1 CNTN1 CNTN4 COL3A1 COMP CP CPB2 CPN2 CRISP3 CSF1 CSF2RA DBH DPP4 DSC2 DSC3 DSG2 ECM1 EGFR ENPP2 F11 F12 F13B F2 F5 F8 FAP FBLN1 FCGBP FCN2 FETUB FGA FGB FGG FN1 GGH GNPTG GPLD1 HEG1 HEXA HGFAC HP HPX HRG HSPG2 HYOU1 IGF2R IGFALS IGFBP3 IL1RAP IL6R IL6ST ITGA1 ITGA2 ITGAM ITGB1 ITGB3 ITIH1 ITIH2 ITIH3 ITIH4 JCHAIN KLKB1 KNG1 L1CAM LAMA2 LAMC1 LAMP1 LAMP2 LCAT LCN2 LGALS3BP LRG1 LRP1 LUM LYVE1 MASP1 MCAM MEGF8 MFAP4 MMRN1 MMRN2 NOTCH1 NOTCH3 NRCAM NRP1 NTRK2 ORM1 ORM2 PCYOX1 PGLYRP2 PIGR PLD4 PLOD1 PLTP PM20D1 PON1 POSTN PRG4 PROC PSAP PTGDS PTPRS PTPRZ1 QSOX1 SELENOP SELL SELP SEMA4B SEMA4D SERPINA1 SERPINA10 SERPINA3 SERPINA4 SERPINA5 SERPINA6 SERPINA7 SERPINC1 SERPIND1 SERPINF1 SERPING1 SHBG SPARCL1 SPINK5 TF TFRC THBS1 TIMP1 TRHDE VASN VNN1 VTN VWF
